Paper: PMC12144162
Gene lists read by software from the paper's tables and supplementary files (Rummagene). Names were converted to human gene symbols, whatever the organism studied; row order is not kept.

Column: 41598_2025_4037_MOESM1_ESM.xlsx-01-EFRGs-KEGG-EFRGs-KEGG
Genes (156): ABCA1, ADAM10, ADAM17, ADAM9, ADGRB1, AGER, ALOX15, ALOX5, ANO3, ANO4, ANO5, ANO6, ANO7, ANO9, ARG1, ARG2, ARNT, ATP11A, ATP11B, ATP11C, ATP2A1, ATP2A2, ATP2A3, ATP8A1, ATP8A2, AXL, BCAR1, BSG, C1QA, C1QB, C1QC, CALR, CAMK2A, CAMK2B, CAMK2D, CAMK2G, CASP1, CASP3, CASP7, CD24, CD36, CD47, CDC50A, CEBPB, CH25H, CPT1A, CPT1B, CPT1C, CREB1, CRK, CRKL, CX3CL1, CX3CR1, DNMT3A, DOCK1, DUSP16, DUSP2, DUSP4, DUSP5, DUSP7, DUSP8, ELMO1, EPO, EPOR, GAS6, GPR132, GULP1, HAVCR1, HAVCR2, HIF1A, IL10, ITGAV, ITGB3, ITGB5, JAK2, LIPA, LRP1, MAP2K1, MAP2K2, MAPK1, MAPK11, MAPK12, MAPK13, MAPK14, MAPK3, MAPKAPK2, MEGF10, MEGF11, MERTK, MFGE8, NFATC1, NFATC2, NFATC3, NFATC4, NR1H2, NR1H3, ODC1, P2RY12, P2RY2, P2RY6, PANX1, PBX1, PECAM1, PLA2G15, PLA2G6, PPARD, PPARG, PROS1, PTGER2, PTGER4, PTGS2, PTK2, PTPN11, PTPN6, RAB14, RAB17, RAB5A, RAB5B, RAB5C, RAB7A, RAB7B, RAC1, RXRA, S1PR1, SCARF1, SGK1, SIGLEC10, SIRPA, SIRPB1, SIRPG, SIRT1, SLC16A1, SLC2A1, SLC66A1, SPHK1, SPHK2, STAB1, STAB2, TGFB1, TGFBRAP1, THBS1, TIMD4, TYRO3, UQCRFS1, VPS11, VPS16, VPS18, VPS33A, VPS39, VPS41, VPS8, XKR4, XKR6, XKR7, XKR8, XKR9

Column: 41598_2025_4037_MOESM1_ESM.xlsx-02-28_prognostic_EFRGs-Supplementary_Table_1_The_28_prognosis-related_efferocytosis-related_genes_EFRGs
Genes (28): ALOX5, ARNT, ATP11A, CALR, CAMK2B, CPT1A, CPT1B, CPT1C, DUSP2, GAS6, GULP1, MAP2K1, MAPK11, MAPK12, MAPK3, MFGE8, PANX1, PLA2G6, PROS1, PTGER2, RAB17, RXRA, SIRPA, SIRPG, SPHK1, TYRO3, VPS18, XKR6
